Paper: PMC9175487
Source: Rummagene, which extracts columns of genes from supplementary tables. Genes are given as human symbols even where the study used another organism, and not in the table's order.

Column: 12859_2022_Article_4752.nxml--Dataset
Caption: 'transfer learning dataset’, and 'few-shot learning dataset’ in accordance with their decreasing size (Table **1**)  Data used to construct the base dataset, transfer learning dataset, and few-shot learning datasetBase dataset (actives \documentclass[12pt]{minimal} \usepackage{amsmath} \usepackage{wasysym} \usepackage{amsfonts} \usepackage{amssymb} \usepackage{amsbsy} \usepackage{mathrsfs} \usepackage{upgreek} \setlength{\oddsidemargin}{-69pt} \begin{document}$$>$$\end{document}> 5000)BRCA1CNR1DRD2HTR1AKCNH2LMNAOPRM1SLC6A4TARDBPTDP1Transfer learning dataset (1000 > actives > 500)GRIN1HTR3AMINK1PKM2POLKVDRFew-shot learning dataset (100 > actives)ESRIDH1MTOROPRK1PPARGTP53
Genes (22): BRCA1, CNR1, DRD2, ESR1, GRIN1, HTR1A, HTR3A, IDH1, KCNH2, LMNA, MINK1, MTOR, OPRK1, OPRM1, PKM, POLK, PPARG, SLC6A4, TARDBP, TDP1, TP53, VDR

Column: 12859_2022_4752_MOESM2_ESM.csv--Protein
Caption: using the few-shot learning dataset, where chemical-protein interactions were predicted among 7 proteins and **2**  Additional file 2: Excel sheet of in silico docking results of false positives
Genes (6): ADRB2, ESR1, IDH1, OPRK1, PPARG, TP53

Column: 12859_2022_4752_MOESM1_ESM.docx-3-Target_Protein
Caption: multi-label data. performance with both single-label and multi-label datasets is shown in Additional file **1**  Additional file 1: Supplemental tables
Genes (5): FFAR4, NFE2L2, SLC5A2, TLR4, YAP1
